Paper: PMC13801535
Gene lists read by software from the paper's tables and supplementary files (Rummagene). Names were converted to human gene symbols, whatever the organism studied; row order is not kept.

Column: v1.xml-Table_2-Gene
Genes (15): ALAS2 CXCR4 DUSP1 IL6 MS4A2 MUC1 MYBPH NLRP2 PADI1 PGF RALYL SEPTIN5 TNF VEGFA VNN2
